Gene lists read by software from the paper's tables and supplementary files (Rummagene). Names were converted to human gene symbols, whatever the organism studied; row order is not kept.

Genes (9): HSPA1A RAD21 TP53 LITAF GABARAP UBE2B PPP2CA CARD8 HSPA1B
Column: ijms-23-15794.nxml--Gene_Symbol
Caption: control, together with other types of cell death and inflammatory state, are presented in **Table 1**  List of the significantly downregulated two miRNA in CD34+ cells from CS patients and their target genes assigned to each miRNA with a marked change in expression (at least two-fold upregulation) and gene function according to GO Biological Processes databaseCARD8LITAFTP53HSPA1AHSPA1BGABARAPPPP2CARAD21UBE2B

Paper: PMC9779045
